Paper: PMC11743796 (part 1 of 5)
Gene lists read by software from the paper's tables and supplementary files (Rummagene). Names were converted to human gene symbols, whatever the organism studied; row order is not kept.

Column: 41420_2025_2295_MOESM1_ESM.pdf-4-Unnamed_7
Genes (25): CEBPB, SIRT1, CDKN1A, CCL4, JAK2, TLR4, TRIM25, PEX5, JUND, PLAU, FLT1, HTRA2, BCL2, FOXO4, NFKB1, FOXO1, EGR1, PTGS2, PIK3CA, IL1B, PIK3R2, AKT3, NCOR2, CCL3, EP300

Column: 41420_2025_2295_MOESM1_ESM.pdf-4-Unnamed_8
Genes (25): GPX4, RPS6KB2, PTPN11, KRAS, MAPK9, TXN, BCL10, WRN, BAX, HOXC4, TOP3B, GCLM, TOPORS, PLAUR, MED1, NFE2L2, CLOCK, DGAT1, PRKCA, RFC4, APP, PTPN1, TRAF6, GSTA4, RPS6KA5

Column: 41420_2025_2295_MOESM1_ESM.pdf-4-Unnamed_9
Genes (25): YWHAZ, EIF4E, PIK3R1, RIPK1, POLA1, IL6ST, PIN1, TIMP2, TOP2B, IRS2, ATF4, TAB2, FOXO3, HIF1A, TOP1, NLRP3, GSTP1, TFDP1, EIF4EBP1, HSPA1B, GSR, SP1, SOD2, MIF, TSC2

Column: 41420_2025_2295_MOESM1_ESM.pdf-4-Unnamed_10
Genes (22): RB1CC1, CCL1, CTNNB1, C1QA, HSPA9, NFKBIA, HSPA8, TNFAIP3, TPP2, ATF6B, A2M, CD14, PDGFB, ATF2, PRKCB, TAF1, GRN, TERF2, HBP1, HSP90AA1, NFKB2, XRCC5

Column: 41420_2025_2295_MOESM3_ESM.xlsx-TRRUST_analysis_negat_AvsC-Key_TF
Genes (76): YY1, USF1, ELK1, BRCA1, ETS1, ATF4, MITF, STAT1, CREM, YBX1, EGR1, NFKB1, PPARG, PAX5, JUN, USF2, STAT3, NFYC, FOS, IRF9, KLF6, NR4A1, IRF7, STAT6, SP1, ESR1, HDAC3, TFAP2A, MYC, CEBPA, E2F1, NFYB, ERG, SP3, NR3C1, REL, RELA, GATA1, CDX2, STAT2, RBMX, TWIST2, ATF2, CEBPB, PML, HNF1A, GATA2, TWIST1, CREB1, POU5F1, RUNX3, ARNT, MYB, NR1I2, HIF1A, IRF1, SPI1, FOSL2, CEBPD, AHR, JUND, CTNNB1, PPARA, ETV4, SIRT1, LEF1, NFKBIA, HDAC1, DDIT3, RUNX1, SRF, SMAD3, TP53, EP300, PITX1, IRF3

Column: 41420_2025_2295_MOESM5_ESM.xlsx-aged_BV-2_vs_human_upreg-human
Genes (1281): SSNA1, NR1H2, H2BC11, ASXL3, IRAK4, APP, PWP2, NINJ1, PPM1B, FOXO4, PABIR1, PPP2R5A, RPL9, ELMOD3, ZBTB46, PTPN14, PDS5A, GXYLT2, LRRC37A2, LAMTOR2, RPS21, GPI, C1QC, PDP2, ARIH2, BCAP31, UQCRC1, LYSMD4, TFEB, IFI27L2, WDR48, CBX2, PYCARD, RFC4, UBXN6, HLA-B, ABCA2, PPP2CB, RNH1, GNB5, MNMIP1, ARFGEF2, RNF40, ZFYVE27, RGPD3, TFDP2, CIITA, PAQR6, ADISSP, CFD, CAPG, EPB42, MTMR11, RFWD3, GALT, ANAPC11, FGD2, EBI3, UQCRQ, ANXA6, SAMD10, ATF5, HSPA1B, TSPO, ASCC2, RNF123, SPIRE2, JAG2, SERPINB9, CABYR, STRN4, ZYG11B, ZNF282, SIL1, MAP2K2, ASB8, ATG4B, NUCB1, JAK3, TNIK, TBC1D10A, KIF13A, NCOA5, TBC1D21, RAB15, MUC1, CSNK2B, ZNF76, GLS, ATP8A2, RBBP7, SCARB1, HAMP, C12orf57, H2BC18, RPS18, EXOC6B, SLC25A25, PPP6R1, HPS1, SPG7, SLC25A45, DEAF1, COMMD6, CDYL, PLA2G4B, RIC3, GNB2, HELLS, HLA-DRA, RAC2, ZC3H11A, PPP3CB, CEBPZ, TRAF3IP3, MIF, NCOR2, CD36, RALGAPB, DSCAM, MED14, ZBTB44, CREG2, STX3, PDGFA, SLC38A6, TMEM14A, NDUFB7, ARL4A, PSENEN, HMGCR, RNF31, SPRED3, SLC25A31, AKNA, PRAG1, TMED1, KLF3, CAPN3, STARD3, PIKFYVE, ATG16L2, SPIN2A, MKRN2, FGD5, ADPRH, RPS26, ATP9B, RHBDD2, PLEKHA3, STT3B, IL13RA2, GPRASP2, CDK10, LSM4, DHPS, FAM53C, ARHGAP45, PIK3R2, RPS28, SIVA1, BAG6, CSK, ZNRF3, ARHGAP22, PSMB8, CPD, MRPL28, OSBP, PLXNB2, RRAGC, TIMM44, ARHGAP27, HPGDS, HACL2, RGPD4, HOXC5, KIAA1328, LPIN3, PUM3, USP54, HLA-DPA1, DUSP3, SFPQ, BRAT1, MECOM, MYDGF, ABCD4, IBTK, TUFM, NUDT14, FLAD1, SRSF10, ARSA, EDF1, ABHD16A, SLC25A29, DPH1, INTU, MLXIPL, BAZ1B, NUAK2, CYP27A1, POLR2J2, RPL36AL, SHISA9, SLC27A1, POLR2L, TNFRSF10D, DNAJC22, KLF10, KHDRBS2, CPEB4, LRPAP1, RPS2, XBP1, SGSM2, ALDOA, GTF2B, EXT2, TOR2A, APOE, HLA-DQB1, VBP1, FLOT1, ZNF467, RPSA, FEM1C, CSRNP2, DHX30, GRAMD1B, FNIP2, LTBR, FLOT2, GOLIM4, TRIM25, HMBS, EEF1D, MIPOL1, PAPOLG, TIMP3, CHID1, LRBA, RUVBL2, ATF2, TRAF7, RHOA, USP20, TMEM41B, EID3, WDR81, PUS10, DHX33, SCYL3, LRCH2, FAM89A, HDAC5, SQLE, ZNF615, PHF11, PELI3, DDX19B, TMOD3, TKT, IL6ST, SIPA1L3, DNAJC15, USP26, GPR108, VCL, RPS3, AUP1, ACO2, CDC5L, PSMB9, NEDD4, LSM2, FUT2, ERO1B, SIPA1, DUS1L, ASAP1, BMPR1A, EAF2, MIGA2, IDH3G, CSNK2A3, TNFRSF14, FHIP2B, ZNF319, NTRK3, METTL17, ARL4C, PSIP1, DTX1, UBE2H, POLL, SPAST, TMEM182, IGHMBP2, LRCH4, DCXR, FAM3C, HERC6, YIF1A, FOXJ3, SHKBP1, PGLS, ARID5A, GFPT2, RPL7, MYL12B, UCKL1, ECD, TMEM150A, ARHGAP4, VSIR, CEBPB, RBM4B, NDUFV1, CES2, MRI1, PAN2, C6orf136, NELFA, ZMYM5, IVD, MDGA1, SLC25A39, GNE, EIF4EBP3, CYBB, CEBPD, WDFY4, PRKCI, IGSF5, NARF, ATP6V0E2, FARSA, WDR46, RBM15B, MIMS2, P2RY14, RPUSD3, PHPT1, HLA-F, LEPROT, RPL36, TUBG2, RAB5B, EIF4E, LMF2, WHAMM, IRF9, MFGE8, TMCO6, WLS, MRPL34, SGCB, ITGA7, RABGGTA, MAT2A, SERF2, ZDHHC22, RPL7A, RAP2B, OXCT2, ELF5, GAN, FBXO10, EEF1G, ATP5MC2, RBAK, ATP13A1, HLA-DQA1, CORO7, RAPGEF3, VPS4B, PAK3, TMEM167B, VARS1, MAN2C1, TACC2, CHMP1B, RPS7, ZBTB2, GAK, TOM1, ALKBH7, RPL8, HSD17B14, WDR37, MOV10, CKAP5, IPO9, KDM2B, CCDC142, ARHGAP19, FMNL1, SLC24A2, SLC5A4, PHTF2, SLC8A2, TOP3B, RPL28, MRO, TOP2A, TLR4, KCTD4, GASK1B, FBXL4, CAPNS2, SMC6, WDR36, PSMB10, COPS3, POR, PRAM1, SH3TC1, PFKL, H2AC6, GPM6B, ADAM10, FLII, PGGHG, IGFLR1, GAA, FBXW12, FCGR3B, NOL12, YJU2B, ACCS, RRAGD, TERF2IP, COPB2, RPL18A, TYK2, MIOS, HSPB1, RRAGA, GSTA5, LGALS3BP, HLA-E, TXN, CDC37, RANBP10, HDGF, RIT2, TMEM87B, ANXA2, RPLP1, ARHGEF10L, SP4, SATB2, RPS9, RASL11B, MCM7, SLC38A3, KIF1B, HMG20B, KLHL6, SNN, MAP2K5, RNF169, IFIT3, HEMK1, KLHL9, ABHD14A, HNRNPD, TLR3, POU2F2, MCM5, ANKRD13A, ATF6B, IPO8, CIAO2B, CTSD, ZFAND6, FBXO11, NLRP4, EIF4G3, SLC41A2, ALG3, KLF4, PLXND1, MTPN, PNMA8B, KIF3B, TRAPPC5, H2AC18, TMEM219, XRCC3, NMT1, P2RY6, PRDM5, TSC2, ATP1B4, CDR2, CLPP, SCAP, STK31, CHST12, SBDS, TMEM94, RPLP0, BSG, SMARCC2, ENSA, FMNL3, PATL2, NFIC, TUT7, MTG1, ASL, MED15, COMT, ZCCHC3, CLOCK, RABAC1, TUBGCP6, RPL29, HSPA14, PTPN13, TRPM2, AGFG2, MORC2, MOB1B, UBE4A, DDX54, MRPS34, MED24, ARL6IP4, ATL3, POLD2, RNF17, RASSF6, PTPRC, FBXW4, LMAN2, CTSO, ATP5F1E, ZFHX4, FSCN1, HLA-DMA, MYL6B, CERCAM, SNAPC2, LSM7, FAM156B, ARHGAP20, PTPN2, PLB1, DNAJC17, ACAD10, PANK3, OTUB1, RPL35, INKA2, NKX3-2, RECQL5, ZFPL1, LDLR, CCNJ, REEP4, PLA2G6, FDX2, VPS28, ST6GAL2, RAB1A, NEIL1, CARD19, SGPP2, GTF3C5, DPY19L2, PARP15, NSUN5, LTO1, LRRC8B, LMF1, PTPRA, TAPBPL, RNF39, LRRC8D, POLA2, TMEM120A, C1QA, LHFPL3, UBR4, CPEB3, LRRC25, SLC15A5, NIPAL1, TMEM109, KAT6A, ARHGAP9, TCF21, TSC22D3, FXYD5, DOK3, RCN3, MGRN1, RPS19, PNPLA6, PCIF1, RASSF9, CCNK, SCN1B, PAFAH1B2, NDUFA11, SACS, HLA-A, PGS1, OTULIN, PHF24, ARFIP2, NAT9, PMS2, PSMD13, INTS7, RPL17, TRIM28, NCOA4, RPS6KA6, ANKLE1, PLEKHJ1, CCND3, RPL36A, RFX8, ADAM15, DDX11, IKBIP, TTLL3, SCRN2, GALE, CXCR5, ZFTRAF1, CDS2, TCIRG1, NLRC5, HACD2, POPDC3, PAXX, MEF2A, TMSB15B, ZBTB16, EXOSC7, LCP2, SMG9, TREX1, STK17A, AFTPH, ZBTB48, APBB3, DHRSX, DNAJC21, CD82, LYZ, NDUFS8, ADAMTS5, PLTP, GNA13, VPS52, H2AC20, ARHGEF7, GSR, GMPPA, TM9SF4, DDX39B, AIP, LIMD2, MED29, UBE2A, CYLD, ENPP3, ACSL5, TAOK2, SLC7A2, RPL23A, SNX8, EIF4A3, SERTAD2, BLTP3A, MSH5, SELENOH, ARHGAP33, DGAT1, KIF21B, STAB1, MCC, ARF5, AP2A1, MTX1, TRIM45, ST6GALNAC4, CCNT2, CCL23, CLEC7A, CXXC1, LRRC59, SMAD4, B4GALT7, KIF5B, NOCT, EML3, CNOT7, DUSP15, ARAP1, EXOSC5, IFRD2, RGL2, SRR, MRPS26, LIN9, AGL, USP6NL, KDM3B, RGS12, HIPK2, INTS15, MAN1B1, MED13L, ROMO1, PTPN12, BMPR2, ENPP2, IFITM2, DOCK8, MAP3K11, RAB4B, CTSH, GSK3B, H4C3, NUDT22, HRH2, RBM22, CRY2, TBCD, INTS11, CCNY, TATDN3, EPC2, FAM216A, ARL2BP, NBPF9, FAM193B, UTP4, TIMM13, CTCF, ZNF518B, ALG12, ZBTB5, SPI1, DNAJC11, SEC24A, MERTK, CUL4B, SHISA5, PTPRM, CACNA2D4, SNRK, UQCR11, AHNAK, IDH2, ZKSCAN3, EIF5B, RTL8A, LMBR1L, PIP5K1B, KNOP1, DNAJB2, ZBTB35, GNAS, ARFGAP2, PLA2G15, RC3H2, RPS6KA4, TAPBP, MSH3, PLEKHM1, RPS15, LGALS9, CD14, NAA10, KCTD21, SETD9, COPE, HNRNPU, EPN2, LNPEP, MARCKS, USP25, DOK1, APRT, RAB11B, USP17L2, ENG, STAU2, ARHGAP36, POLR2J3, MSL3, ING4, DEF6, SIK3, MAN2B1, SALL2, PRDM2, TMPO, RIOK2, CCM2, TAB3, KIF2A, ERBIN, CENPT, RBMXL2, AP1M1, USP14, PPP2CA, PITPNA, SMURF2, KCTD13, RHOQ, MAP2K4, MRPL55, STXBP2, CNOT6L, COMMD4, SLC44A2, PLD4, SUGP1, NCKAP5L, ZBTB12, WAPL, SETD3, UTP14C, RPL10, RPL27A, EDC4, POLR2J, LYN, PIN1, GUK1, RLIM, WHR1, SPOUT1, CORO1A, ARHGEF1, PNRC2, CHD2, AGER, NDUFA3, ZFAND4, CBL, BTBD8, POMT1, ATAD3B, CLN3, P2RY13, SLC22A24, CPNE1, IMP4, ACVR1B, ORC6, TAF9B, NDUFC2, MRPS18B, EGFL8, PDE4B, DDAH2, ATP5F1D, ARFGEF3, P3H3, POLR2E, NPRL2, TRABD, ACVR2A, KDM6A, CYBA, SLC39A13, PLD3, TTLL4, ELK4, IKBKE, RIPK2, NLRP5, RASSF3, GPS1, PGR, SGSH, WDR27, MMRN2, AURKAIP1, TMEM222, TMEM91, INKA1, VAMP4, POPDC1, TASOR, POLR1H, MYO1F, BCKDHA, N4BP3, DPM2, GRN, BCS1L, NLK, SIN3B, GATAD2B, CDK13, GADD45GIP1, TJP2, NCOA2, GPX4, COX7B, NUMA1, MYLIP, HS3ST5, AQR, DNASE1L1, CYBC1, RAB11FIP3, SYNGR2, SNX19, TMEM175, HIPK3, EPS15, ZXDC, UBA7, SLC12A7, SRSF9, RMND5A, PLA2G4A, GOLGA6A, SOCS7, RANBP3, UBAP2, H2AC8, SIAH2, MAPRE2, LANCL2, LPCAT2, MOB1A, ARL2, PPOX, MEX3C, SLC9A7, C1QB, SPTSSA, GPS2, FAF2, LIG1, FIS1, CTSZ, PIK3C2A, PAIP2B, SP5, LRRC41, TOMM70, TAP1, TNFSF13, DENND10, BMP2K, AKAP13, ZBTB42, LYPLA2, IRF7, NADSYN1, CSF3R, ACBD6, PHKG2, PQBP1, MCMBP, SKI, COQ9, RPL32, SLC39A11, HINFP, PI4K2A, CALHM6, TUBGCP2, ZDHHC12, PHF3, UBE2E2, ATP1A2, ANKMY1, CNTNAP3, NCOA3, LIMS2, BCL6, SYMPK, SYNJ2, MYNN, CDC42BPB, XPO5, SP2, SLAIN2, NBEA, PLEKHA4, VAMP5, BAIAP2, AKIRIN2, HLA-DRB1, SMARCA2, LST1, MTMR7, STX10, ANKRD52, WDR83, GRK2, U2AF1L4, ALKBH6, SPRY2, RANGAP1, CALHM2, AZIN2, PRELID1, STRN, SLC11A1, TOP2B, TMEM185B, RHOT2, ZNF408, RGS3, FNBP1L, SLC17A9, SPSB3, ATF7, ABTB1, BLTP3B, CLASRP, DNAJC2, HLA-DPB1, MYG1, PANK4, ACAA1, TNFSF9, CYRIA, SCNM1, CCNH, TBC1D8B, NMRAL1, GCLM, TMEM267, STARD5, EIF4EBP1, ZMAT5, GBGT1, CHUK, NCAPH2, SMIM29, AP1G2, MAGOH, NFKBIE, NKAPL, DEPP1, DMAP1, WRN, FKTN, DYNLT4, CHAF1B, CHCHD5, KLRD1, MCRS1, CUL9, MT1X, METTL22, MAP3K3, ADAM18, LSP1, GGTA1, ABCC10, ENGASE, CDC42EP4, ZMYM6, JAK2, EEFSEC, ROBO3, KPNA4, BANP, SLC4A7, UBXN11, ENO3, TSC22D4, SNX13, ZNF845, PACS2, SDF2L1, HSPA6, NCF1, NHP2, KDM6B, CCDC57, ITSN2, TBC1D17, METTL26, RPS27, EPM2A, HTRA2, H2AC25, TRIM27, HNRNPA1L3, ATPAF2, REX1BD, PABPC1L, KHNYN, ATG2B, RHBDF2, GSPT2, PRMT7, TRMT2A, CDK11A, SLC38A10, ITGA10, FILIP1L, ATG9A, RPL13, BAZ1A, B3GAT3, GABARAPL2, ZCCHC7, HLA-DMB, ARL17A, IRF3, RBBP9, HOMER3, STAG2, ZBTB7A, PHC3, KMT5C, ZFP36L1, ACOT8, KLF7, ATP11B, FAM156A, TSHZ2, SLC25A26, LLPH, SNX20, SLC26A6, ACADVL, PPARG, RPS23, TRMU, RBCK1, ANTXR2, SMIM43, HMGCS2, GAS6, EIF3CL, UNC45A, PLOD3, THOC6, CCDC159, CHIC2, ANKZF1, RGPD2, CHML, ANKH, NEURL4, UBXN1, CDK20, FAM20B, IRGQ, PPP2R5E, LANCL3, TBL1X, MAPK10, CYTH4, ALG1, SLC30A2, SLC25A6, RGPD5, APEH, IFNE, LENG8, DHX16, UNKL, TBCB, DENND3, KCTD10, UROD, PHLPP2, TECR, WASL, TFRC, ADNP, SFI1, PDE8A, RPS6KB2, PKN1, PICALM, MEGF10, MYO15B, ATP5MJ, MRPL38, PRRC2A, ME3, TIMM17B, MED27, DACT2, RPIA, RPL12, SCML2, MUTYH, WDPCP, MORC4, TMC6, MAFB, FAM3A, HLA-C, FERMT3, USP9X, NFE2L3, RNPEPL1, ZNF677, ITGB4, PIEZO1, SNRPE, MICAL1, GATM, CDC14A, LIN7C, ARL14, TWF2, ZNF692, POLR2C, PRPS2, JADE2, ZNF18, HOOK2, RAD23A, CPSF1, HIF1A, JUNB, ARFGAP1, DNAJC4, FRS3, GOPC, LZTR1, MIMS1, GRAMD1A, CDK2AP2, AARSD1, KRAS, FGD3, SH2D3C, BCKDK, ELOB, CTC1, CD37, SAMD9, CD2AP, RNF166, KCNQ4, MPST, FAM168B, TOPORS, TMEM248, NDUFA13, GCC2, SOD3, KLHL7, FKBP6, SERINC2, HS3ST2, ZMAT4, MFAP2, NAB2, EIF3A, LIX1L, BST2, NT5C, RXRB, PELI2, MMUT, OCRL, MCOLN1, EGLN2, GPD1L, STK32B, YTHDF2, CCS

Column: 41420_2025_2295_MOESM5_ESM.xlsx-aged_BV-2_vs_human_upreg-mouse
Genes (487): TDRD5, SLC7A5, SMARCA5, E2F5, PIM3, BID, GCSH, RIOK1, PNO1, ECE1, BRIX1, DUSP14, KCNK2, TSFM, BOP1, SRCIN1, FRMD6, INO80E, IMPDH1, RAD23B, BCAT1, PPIL3, TMTC4, NUP88, NFX1, KBTBD8, SET, PDSS1, ZC3H15, TMEM158, PA2G4, PLPP3, TNPO3, L2HGDH, CREB3L2, TIAM2, SMYD5, EIF2B3, THUMPD1, UTP15, CARM1, COPS4, NRAS, TRIM63, RPF2, RBM38, ADARB1, ZC3HC1, CDKL2, WDR75, UCHL3, RBM17, OTUD3, SNRPA1, ATIC, API5, ESF1, TARBP1, EXOC5, PARG, MPHOSPH10, STRBP, HSP90AA1, RAB23, HGH1, NOLC1, EZR, ZMAT3, HCN3, APEX1, ENOPH1, SFMBT2, NME6, DYRK3, HSP90AB1, ELAC2, EXOSC2, TTLL12, NEMF, NKAIN1, DNPH1, RRP15, TNFSF8, CCNB1IP1, CCDC88C, DTWD2, WAPL, PLAA, PSMF1, PMM1, ASAH2, RYK, NAA16, MRPS35, GTF2H1, GFOD1, RPAP3, CLSTN1, TTC19, USH1C, KARS1, TRMT61A, FGFBP3, MTFP1, FMR1, CISD1, ERRFI1, SLC39A14, EIF4G2, GNB1, UGCG, EIF5, SMOC1, PPP2R1B, PIGL, NOC3L, BPNT1, RGS11, DNAJA1, EIF3L, TRMT1, ADAT2, ENO1, CCNB2, HEATR3, DMWD, MCU, PABPN1, SRP68, AATF, GNG8, RWDD1, ETV4, DCLRE1B, RUVBL1, YBX3, GATAD2A, ORC2, SLC30A4, SYCE2, SLC25A30, CST7, ERBB3, ADGRG3, COPRS, CBFA2T3, TNPO1, MAX, DOCK9, METTL16, SSR1, GPATCH4, CCND2, GTF2F2, CCDC66, MYBL2, ZC3H18, AMHR2, CRY1, PRPSAP1, PNN, VPS4A, PTK2, TANGO6, TIMCC, MAK16, GNL3, ZIC2, PLEKHA5, PPA1, FAM78B, JMJD7, CCT7, RCC1, USP15, HSPA4L, RRP9, CHORDC1, GNPAT, NGDN, PSMD7, CELF1, NPM1, ACP1, REPS1, P3H1, FUBP3, DHX29, SLC29A2, SF3B3, KLRG2, PECR, TRMT13, TCP1, GRIPAP1, DDX18, RPS6KA2, TCOF1, ERO1A, FASTKD2, EXOSC4, DDX21, SIGIRR, PFDN4, DAB2IP, PSMC6, FABP3, MPHOSPH6, CASKIN2, SPRTN, PTCD2, HELQ, MAPK8, GDF11, OTUD7B, HBS1L, KAT7, ETF1, TDP1, EEF1E1, WDR43, NCBP1, SERBP1, MTDH, HSPA9, IPO5, PSMB7, POLR3C, FN3KRP, TUBB4B, POLR3A, CCT2, IER5L, PTRH1, TRAF4, ARFRP1, ZAN, MIER3, NT5DC2, FKBP11, PUS10, CXCL14, THUMPD2, TRNT1, TOX2, LDAH, EFR3B, HSPH1, TRIP10, EIF3D, B3GALNT2, ZC3H8, USP10, HES7, MRPL47, HSPBAP1, WDR3, DCPH1, DDX20, PPID, XPO4, DNTTIP2, DHX9, OGFOD1, SLF1, SSX2IP, PSMD11, METAP1, KDM1A, CDV3, THBS3, FAAH, SLC16A1, NAT10, PFKP, NLN, YTHDC2, NLE1, SPP1, PPCS, NET1, DIP2C, SMN1, AEN, NEFH, TIMM9, BCAR1, BYSL, PRMT5, MYOM3, BMI1, TAF1A, MDH2, RPP40, ADAT1, B9D1, TTC39B, GFM2, EIF2B1, MRPS5, MYBBP1A, FUBP1, UBE2S, MRTO4, GLS2, DDX47, TULP3, RTCA, PDCD2, CCNG1, NOB1, SMCO4, SKA3, NOCT, DDX10, FAAP24, TAF1C, OXNAD1, HIP1R, CCNYL1, WDR12, NSUN2, CS, DARS1, VDAC2, RAB3IP, SPNS1, ITPK1, GLMN, H1-0, NHSL2, TRIM44, ZBTB32, SLC25A28, GEMIN5, CFAP74, POU4F1, EIF3B, TRPM6, CCDC92, HCCS, ABCA5, SLC39A6, CDC25C, MCOLN3, DDX56, CCT6A, CPSF3, CCDC137, SAPCD2, ERMP1, PRPF3, GORASP2, ECSIT, NMT2, NOP2, SLC9A4, NEK2, RRP12, REEP6, PSMD12, OLA1, GMPS, HARS1, VDR, PLA2G12A, EPHB2, UPF3B, STYX, GPD2, CD2, DCAF13, DLST, NAA25, LYAR, SFXN1, HBEGF, GRWD1, ODC1, BMS1, ILF2, MRPS2, UBE2J2, POLR3D, NOP14, DNAJC21, MLPH, IPO7, EML5, BZW1, MREG, PABPC4, ACAP1, ARHGDIG, DNMT3B, ABCE1, NIP7, EIF3E, XPO1, LTV1, HDAC10, NXN, JMJD4, MED10, ANKRD28, KLHDC4, TIMM17A, EFNA2, TOP1MT, SEC61A1, PPP1R26, TSLIG3A, DNAJA2, SPRY4, LSM12, PRMT1, MYO19, RPF1, LPL, CEP57, GPR132, CCDC181, ARMC1, ZRANB2, MAP4K5, NOP9, ORC4, RPP14, SLC25A33, UCHL5, NCKAP1, MAPK1IP1L, TTPAL, CKAP4, EXOSC1, SRM, NOL11, MAD2L2, CCDC85C, KCTD3, SLC9A5, RAE1, EIF2S1, RBM19, EFTUD2, MTAP, NOL10, CCDC59, CDK8, RAI14, CFDP1, HES1, AP1AR, DNAJC7, PPP2R2D, FTSJ3, TOMM40, ELP3, POLR1G, NRF1, UTP20, DKC1, RBM3, THOC1, UTP14A, NOP56, CCT4, RCL1, IFRD1, TCHP, ARHGEF3, COPS2, CACYBP, PSMD6, SEC61A2, YRDC, NDUFAF4, PINX1, PLOD2, GORASP1, NME1, TMEM126A, TPM1, PPP5C, SH3RF1, FASTKD1, HOXA1

Column: 41420_2025_2295_MOESM5_ESM.xlsx-aged_BV-2_vs_human_upreg-human_mouse
Genes (45): NUCLEOLIN, WDR36, EIF3G, PRKCA, SCYL1, SLC16A3, F2R, BAX, MAP4K1, CAPN1, USP39, SYNCRIP, ASF1A, MSTO1, YWHAE, RAP2C, TNK2, TCF25, KDM1B, KCNN4, GSTP1, PPP2R2A, METAP2, NUP42, TGIF2, LPCAT4, WDR74, PDCD11, RBM28, KLHL12, QTRT1, FAM199X, PPIF, LARP1B, BCCIP, ENTPD6, DUSP2, CISD3, MAP3K6, TAL2, FPGS, ADRM1, YWHAZ, MRPL12, FASTKD4

Column: 41420_2025_2295_MOESM5_ESM.xlsx-aged_BV-2_vs_human_downreg-human
Genes (1808): OXCT1, CKS2, ZNF318, IRGQ, RIPK2, RRAGA, MIOS, ZNRF2, YWHAG, SOS2, BRIX1, MSH3, ROCK2, ARFGEF1, ZCCHC14, UBE2Q2, SSRP1, ADGRG6, COP1, DNAJC10, PDK4, TOMM70, PDGFB, LIN52, FNIP1, PCBP1, NCOA3, JMJD1C, MEX3C, ZNF841, STX6, UBE3C, DDX50, PSIP1, ANKLE2, HSPA13, TGFBR3, CEP20, ARL5B, SCYL3, MORF4L2, SNAPC1, LIMS3, ASB7, GASK1B, N4BP1, ARHGEF6, MSH6, HOXC4, ZKSCAN5, RIC1, LRBA, KBTBD8, LCOR, ZBTB33, YBX1, IRAG1, FUT1, SPIN1, ING2, GPR183, RAB22A, EDEM1, TCAF1, DCUN1D4, WDR26, CSRNP2, VPS54, ZPR1, HIVEP1, SLBP, SAMD8, ZFP91, TRAM2, C3orf70, RAB14, SLC71A2, NUP155, GNB4, UBE2A, XBP1, SACS, BCL10, ACBD3, LRRC8D, ATP1A1, TMEM181, CLOCK, SCRG1, DCLRE1A, CDS1, USP25, LATS2, DYNLT3, WBP11, AZIN1, IBTK, ERG28, MALT1, RPL30, CGNL1, OGFRL1, MYLIP, LRRK2, SKIL, DDX47, ZHX1, ZBTB1, PPP3CB, FGL2, PPP2CA, IFIH1, CLTC, GRK3, BAG4, MAP2K3, FCMR, PDE8A, HEATR3, KIF3B, PHLDA1, RASA1, MEIOB, SP4, ALMS1, ARHGAP20, SLC12A6, PDE3B, BMP2K, TCF20, SPIRE1, GSTA4, MOB1A, MTA2, ACBD4, CERK, CCDC47, MTX3, ABL2, LPCAT1, RGS10, PCYOX1, DHX32, NEDD9, LEO1, IDI2, LANCL1, PPP3CC, HSP90AB1, ATP5F1B, LRRC58, IL13RA1, SLC38A2, NDRG1, AKIRIN2, ARHGEF3, JAK1, ROCK1, VRK2, RCC2, CD274, SLC5A3, TIMM17A, MSL2, MAPK9, ZNF280C, RAB21, DIAPH2, ENPP1, ACSL4, SIAH3, TSPYL2, RC3H1, GCC1, STIMATE, ELF2, NR1D2, PRUNE2, UBE2J2, CAB39L, CCDC6, FNTA, KANK2, SCD5, ZNF641, CCNT1, PUS10, PDE4B, SMAD3, RBL1, KLHL25, MBD2, KMT5A, GLRX5, SLC39A10, C3AR1, HIC2, FPR3, GOPC, FIRRM, FAM20B, BTG2, ZBTB11, MMRN1, PDP1, CDV3, SELENOK, POLR3F, CH25H, JAM3, TMEM107, ZNF529, LRRC40, GLUD1, COG3, SPRY1, HERC5, CEBPD, RGS2, HSPA4, STARD7, LIMS1, NRIP3, RRAGB, ST8SIA4, YWHAQ, TMPPE, RCOR2, PPTC7, HIPK4, PARP4, WNK3, PIP4P1, ATP2A3, NAPG, ZC3H12C, LYVE1, DUSP7, FOSL1, HSD17B6, PGM2L1, SIAH2, DYNLL2, HNRNPD, STK32B, GNAI3, FYTTD1, PHLPP2, RCAN3, TRAF6, KDM3A, TTC39B, PRPF38A, DTWD2, TENT4A, TCFL5, NEK7, TMEM268, LPAR1, XRCC5, ELL2, CPEB3, PIM3, SLC25A25, TMOD1, ATP13A4, COPS2, MFAP1, SPRY2, ZXDB, LEMD3, ARCN1, LAMP1, MED1, SIAH1, CCL4L2, RHEB, CDCP1, KCTD13, AMMECR1L, G3BP2, KHDRBS1, CCDC28A, TRAK1, HTATSF1, SLC60A2, HAVCR1, NFE2L3, EIF4E, MAP3K1, GPRASP1, PSMA2, PANK2, KLF7, ZFAND3, CHUK, CDC42SE2, RAB1A, RNASE1, ETS2, RAP1A, TTC21B, SLC31A1, CEP120, TRIM34, NOLC1, UBR3, KLF6, TERF2, SRR, OLR1, AGFG1, ARHGAP35, KCTD20, SETD7, MED14, GSPT1, LMLN, FBXW11, RILPL2, AHNAK, TRIB1, BCLAF3, ERMAP, ERO1B, C17orf107, ZC3H15, SLC25A40, STARD4, PALM2AKAP2, UBN2, KLF2, KPNA5, STXBP5, MAPRE2, PID1, RBBP6, QSER1, CCNJ, STK17B, TNFRSF10D, INSIG2, UBE2E1, C7orf25, SCAF4, OTUD3, ELK3, ARF4, ARHGEF9, PHF6, PUM2, ABCD3, CKAP4, BASP1, EIF5B, IL1RAP, LANCL2, FOXO3, SPEN, TASOR, PPP1R2B, SESN3, STX11, TLR5, CASP10, NCKAP5, DHRS9, PPP2R5E, CWF19L2, RAB11FIP2, PIK3CG, TCEAL4, FKTN, HABP4, CTCF, GFPT1, NUCKS1, SPRY3, GCLM, NR4A3, KIF13A, PIWIL4, ERMP1, SETBP1, PLEKHA3, DYNC1LI1, KIAA0040, ACO1, ZBTB39, TMEM263, CROT, IPPK, FAM168B, ZBTB34, CANX, GNPTAB, EXOSC6, ENC1, ZBTB7A, APLF, FOXJ2, SCRN1, PTPN12, EGR2, STAM2, USP16, ZNF669, SENP5, TRIM44, LACTB, MTHFD1L, KMT5B, LLPH, DBR1, TUG1, CCR5, BTAF1, GTF2A1, HEXIM1, RPL35A, CCL2, ZMAT3, SEPHS2, ELF1, STX2, NR3C2, SFT2D3, SGCB, CHSY1, USO1, LY75, IL10, SMG8, CX3CR1, PIP5K1B, ATF4, OSBP, PPP1R15B, RASSF5, FGD6, MTNAP1, MFN1, WNK1, OPTN, MMGT1, CEBPB, TRIP12, TMEM108, POFUT2, CAPRIN1, RTL6, UFM1, FLT1, ZNF14, ATXN7, USP6NL, MAML3, TMX4, RNASE2, C1orf198, ZNF304, CYBRD1, CSDE1, ATRN, SIK2, PPP4R3B, TXLNG, MAP1LC3B2, ATG14, ZSWIM6, WDR47, SCP2, SF3B6, TGS1, GPR107, B4GALT2, MAPRE1, CHD2, SPTLC3, NSD2, TPT1, BTBD3, USP12, EIF5AL1, SAMSN1, PSMD12, NUFIP2, EBAG9, TPP2, WLS, RASAL2, AGTPBP1, GLO1, FEM1B, SNRK, IPCEF1, TEX2, KLHL2, ZNF22, CBX1, ZNF618, KCNQ3, PTP4A1, MAK16, IGSF11, ADA2, LGMN, SCYL2, FDX1, CEP97, UAP1, PLIN3, CNTNAP2, STAU1, TTC1, NR2C2, C8orf33, UBE3A, CMC2, VPS4B, RLF, FBXO31, NAF1, QSOX2, NAA30, TLR2, ZNF844, BLTP1, TEX30, SMARCC1, ZNF713, PDGFC, SPAST, ACVR1B, SLC25A32, CAP1, C2orf69, NFKBIE, CREM, SLC1A4, EID2, DAB2, UBAP1, NOCT, CYP51A1, KLHDC10, HOMER2, PIGA, PLEKHA1, ADNP2, CSNK2A2, RNF20, SLC39A9, KIF1B, GALNT7, GATAD2B, NRP2, MKRN2, RAB3D, MMUT, NAB1, SYNCRIP, TMEM127, USP14, SARNP, SMARCA5, CPEB2, LZIC, COPB2, LTN1, DNMBP, ZNF281, RRAGC, DNAJA1, WTAP, TBC1D9, PLAUR, AKAP17A, TXNL1, HACD2, PER2, ANKRD17, DKC1, CREG1, PCF11, LARP1B, SYNJ1, SPRED1, FBRSL1, TOB2, SRSF2, TERF2IP, LYSMD3, PDZD8, MEGF9, KIAA0232, SRSF8, GPD1L, SRSF6, BICD2, GUF1, AMD1, AFDN, ESD, CARNMT1, TOR1AIP2, RNF139, RSBN1L, EDEM2, SOCS6, EZR, ANXA5, ARPC2, UFL1, RAP2C, NFAT5, RANBP9, EPC2, KDM1B, SIRT1, ASF1A, E2F6, GOLGA5, SLC15A4, MSR1, YWHAE, CDC5L, PLAGL2, MAP2, IPO5, PSPC1, PABIR1, TMEM64, ANKRD40, CHMP1B, TOP1, JAML, SNX10, FAM8A1, MPHOSPH6, HNRNPAB, PTPN9, C3orf62, SLC31A2, RLIM, KCTD9, TLR4, MAP1LC3B, PHF23, BMI1, RABGEF1, LSM3, BAHD1, WRN, PLEKHF2, DNAJB1, FBXO30, RASSF8, SLK, DDX18, RBBP8, UBE4A, UBE2G1, ABI1, ANKMY2, ANOS1, NLRP4, SMARCA1, F8A2, DCUN1D3, PIK3CA, LCP1, MKRN1, BCL2A1, KLHL5, ARL2BP, GAS2L3, RGPD4, ATAD2, SPRED2, RHOQ, SP1, GPM6B, DUSP2, NKAPD1, GSK3B, ADPRH, MTURN, NUAK1, DDX20, MTPN, MAPKAPK2, PPRC1, PDZD9, VCL, OTUD5, MRFAP1, ATF2, TFCP2, SUZ12, PPP3R2, SOS1, NKRF, PRPS1, TRIB2, HIVEP3, RALGAPB, KCMF1, AP1G1, SCUBE3, GOLGA8A, OTUD4, PRKX, GPR18, GTF2B, JOSD2, RASGEF1B, MIMS2, NRIP1, SPHK1, CEP170, WBP4, CRK, DNAJC21, SMC5, LIX1L, ZNF407, SERINC1, LONRF2, NLK, PALS1, RHOA, CLIP1, RAP2A, GALNT2, CBL, C5AR1, PER3, ZNF331, YME1L1, ATPAF1, KCTD3, TNFSF8, CDYL, PIK3C2A, ERO1A, NMD3, ATP13A3, MED13, FBXL3, PHF13, IKBIP, PAG1, RASGRP3, GNE, HAVCR2, SLC9A6, STT3B, CDKN1A, IDI1, ZNF184, CDC73, CCDC138, EGR1, HAPSTR1, INKA2, SERAC1, ZMYM4, PNPLA8, LASP1, TBC1D20, SELENOP, ARHGAP21, SP3, BHLHE41, PRMT9, TCP11L2, SYT6, VPS26A, CDC42EP3, SWAP70, MTMR6, GOLGB1, EIF3J, PELI1, SHTN1, NBPF15, CPEB4, PKN2, LONRF1, SMNDC1, ABCC4, B3GALNT2, POM121, KPNA2, CDC42BPB, APOL6, WRNIP1, SNX12, ACVR1, PGRMC2, TENT4B, CCNH, DNAJA4, TOPBP1, ZC3H11A, CPSF2, TBK1, RANBP2, ALG11, ZNF136, SOCS4, EPM2A, ABAT, PPIF, EIF4G2, USP51, IL1B, FUT5, WDR82, ALDH5A1, STYX, LMO3, FHIP2A, DIS3, HSP90B1, NCOA2, RNF168, SLC25A24, SEH1L, RINT1, INTU, VAMP3, RYBP, LHFPL2, CCNY, GTF3C5, PAIP2B, POLR3B, SRSF3, DPY19L1, ATP6V1B2, TMED5, ELL3, NBEA, P3H2, TMEM167B, ZFP92, EIF3A, GGTA1, EEIG2, ZBTB41, NME2, SAMHD1, MYEF2, TM9SF3, ZNF267, DENND4A, CEP350, REST, KDM6A, HS3ST4, C4orf33, ILRUN, VIRMA, RNF19A, FBXO11, SMC6, YY1, TADA2B, RB1CC1, BMPR1A, DICER1, TWSG1, UTP14C, RRAGD, MAGT1, ALPK3, TOP2B, ANKRD13A, HSPA5, CREBL2, HS3ST1, SMARCAD1, YBX2, GAB1, BAZ1B, PHLDA2, SLC49A4, SEC24B, SNX30, CAPN7, YTHDF3, NIN, CDK12, PPP1CC, EMB, RNF38, KLF12, DOP1A, ENPP2, NIPA1, USP7, LRRC59, FGFR1, CHFR, ZNF518B, DCUN1D1, ZNF207, RBM15B, TFDP1, ATF1, MTM1, WASHC5, SRFBP1, ZRANB1, NCOA4, TJP1, RAD21, KLF9, CNTLN, VPS13C, UBR5, WHAMM, PPP2R2D, DHX36, FMNL2, HSPH1, MPV17L, RFX7, UTP25, FAM3C, GNA13, IGIP, RBBP5, ZBED6, ADI1, BRPF3, CAB39, PMEPA1, FMNL3, SFMBT1, SMG7, JAM2, CNOT4, RASL11B, BACH1, INTS2, ATP11B, DBI, FEM1C, PHTF1, HOMER1, UBE2R2, POLA1, PI4K2A, ARL4A, SLC30A1, ZMYND12, BCAS2, SYAP1, BTG3, SNX18, PITPNA, GPBP1, TSC22D2, OXSR1, IFT54, DSCAM, DBT, EML6, RCBTB1, DDX1, BAZ1A, SERPINB9, BCCIP, ZFP1, ZC3H6, TNIK, PLCH1, CWC22, A2M, RIOK1, SLC23A2, VRK1, PHF3, INTS6, CHST11, CCL3, CCDC59, PIAS2, NEMP1, CSGALNACT2, HNRNPUL2, UBASH3B, MORC3, HNRNPU, HDIP1, RGPD1, GALNT4, PANX2, KLF3, PABIR2, DYRK1A, ISOC1, HIPK1, DSN1, ATP11C, CD84, ARHGAP18, H2AZ1, ZFAND4, BTBD1, VCPIP1, RAB12, UBL3, UGCG, IFIT2, SEMA6D, DENND11, CYP2R1, DUSP6, ACTR3, RGPD3, WIPF2, PRKCA, RPL23, PRMT3, PRKAR2A, CSRNP1, DYNC2H1, NSMCE3, COL8A2, ARL6IP1, GPR75, NEK8, ME2, PCDH12, TMOD3, PFDN2, MOB1B, ARRDC3, ABRAXAS2, RPL36AL, NFKB2, TREM1, MORC1, SLC25A33, RANBP3, NCOA5, IER5, RNF19B, ZDHHC21, TBC1D4, PNO1, HSPA9, IL6R, FAM120A, ITGB3, INSIG1, FAM13B, NR4A1, SLC26A2, MLLT11, ZSWIM7, STK35, AHCYL1, RCOR1, ARRB2, ADGRB3, DDX17, JUN, RBM26, ERBIN, MAN2A1, ZNF410, GNB1, TGOLN2, UTP3, KANSL1L, NCOA7, HCCS, MEPCE, PEA15, RAB13, PRDM4, TTC33, ZNF354B, TMEM170A, URI1, EIF4EBP2, GTF3C4, ACTR2, EIF4B, LPGAT1, RUNX3, TPM3, JRKL, SMURF2, MAT2A, UQCRH, TOMM34, TMOD2, C9orf72, SEC61G, GRID2, CDC14A, CCP110, FKBP5, KLF10, ACSL3, FILIP1L, ZFAND5, KLHL29, BLTP3A, PANK3, KIFBP, RBM22, PRKCB, SHOC2, ZNF268, SATB1, YTHDC2, ITGA9, AHCYL2, EXOC6B, LIMA1, NIPA2, NUCLEOLIN, ANXA1, ETV4, LEAP2, WAPL, SEC24A, MAP4K3, SHISA4, EFR3A, FAM89A, CHD3, FAM234B, WDR36, NR4A2, PPP2R5A, CYP2U1, RBBP9, KDM1A, NUP153, MAPKAP1, PEAK1, TAF5, FBXL5, ZNF711, SLAIN1, PELI2, RAPH1, FGFBP3, NOL8, SENP2, KLHL6, HMGCS1, PSME4, CPNE3, MAP3K2, F2R, LMO2, HIPK2, CHD1, PPP2R2A, PPP2CB, NFE2L2, ACBD5, NETO2, SNX25, MCMBP, STAG1, DNAJA2, TPR, TRRAP, KDM7A, USP24, POPDC1, AKAP12, CA8, SLC25A34, NREP, ATP1B2, TRIM59, NDEL1, MASTL, PEX6, POLR2B, PIKFYVE, RTTN, NUP58, PLAU, ZNF41, CUL1, YWHAZ, DHX15, HTRA1, PRPF18, GNA14, ZC3HAV1, NFKBIA, HPGDS, SETD2, WDHD1, SFPQ, TSC22D1, USP38, SPTSSA, AKAP11, METAP1, SCD, TBC1D12, UBP1, YTHDF1, MOB3B, ZKSCAN2, ST6GAL1, CAMSAP2, CITED2, WASL, HDGF, HNRNPA1L2, ZNF609, RGPD2, INO80, IL6ST, ATP1B1, SOCS5, YOD1, NEO1, FAM91A1, CCZ1, ADAM10, XPO4, NUBP1, OBI1, LRP12, AFTPH, AHCTF1, MAPK1, KLHL11, SLC25A30, SNX9, SGK2, AMZ2, BRAP, GPATCH2, MTR, KPNA3, SELENON, KIF13B, NACC2, ZBTB10, PPP4R2, TMEM170B, ZXDC, KLHDC1, UBL4A, RAP2B, ETF1, STON2, PDCD10, MCM6, ARHGAP5, ARIH1, KIF21B, SLC24A1, JUND, SMC2, PGM2, ATF6, DSEL, NKAPL, ING1, NRIP2, GPRIN3, ZMYND11, GTF2E2, PRDM2, TBL1X, GXYLT1, TREM2, RTN4, HAT1, HIPK3, CSE1L, EGLN1, NOL10, ZNF81, BRWD3, TFAM, PARG, ZNF185, PNMA8A, JOSD1, MTREX, AP4E1, RUMY4, SIDT1, SUPT6H, KDM2B, WSB1, SAP30, ZBTB43, STX12, TMEM185B, HECTD2, DPH3, HBEGF, OCRL, TULP4, HERPUD2, MAN1A2, FMR1, IVNS1ABP, PAPOLG, SMURF1, CASD1, RSL24D1, KIDINS220, MEF2A, ARPC5L, LPL, FOXO1, FUT4, CCND2, ST6GALNAC3, URB2, IKZF5, DENND4C, GMEB1, MACO1, PLCL2, TOPORS, F8A1, RASA2, UBE2Z, ZWILCH, USF3, PCGF5, FNBP1L, PHF10, ADO, CNOT6L, GM2A, CXCR4, DOCK11, MAP4K4, ADIPOR2, FAM199X, KIF2A, CCNK, GMCL1, KRAS, TMSB15B, CNOT1, RBAK, VNN1, CLINT1, RASAL3, MYO6, RRN3, HSPD1, RIT1, PPP3R1, UHMK1, CKAP5, RSBN1, SIRT2, TIMM23, SERPINB8, PAK2, ZYG11B, SLC19A3, ESYT2, TAF5L, TUT7, GOLPH3, CCL22, MAN1A1, MRC2, LRRC8B, B3GNT5, GRAMD1B, BLTP3B, GEMIN5, MAP2K4, SH2B3, UTP20, CAMSAP3, ASXL2, LIN54, FASTKD5, COG6, EPB41L4A, SLC7A1, CD226, PREPL, AFF4, FNIP2, MAMDC2, RPF2, PTP4A2, RRP36, DIAPH3, SLC25A44, HEATR1, TRIM23, BMS1, CCNL1, PTPDC1, MCL1, TEX261, PLEKHA2, CCR6, LTBP2, CCDC7, IRAK3, PIK3AP1, NFIL3, CD63, NUS1, INPP5F, ATG2B, STK17A, SLC19A2, SMCR8, MAP3K7, GATC, RGL1, AKAP8, MSMO1, SLC4A1AP, NDUFB8, MAP3K5, PRNP, TRIM24, SRSF9, TXN, SORT1, ZNFX1, NBAS, PSMA3, B4GALT1, PDGFA, MACF1, TMEM41B, TAB3, MOSMO, PLA2G4A, UBA2, SQLE, RPIA, SCML1, ZNF326, NRAS, USP53, TAOK1, DNAJC14, CD2AP, POPDC2, ZNF614, USP42, PTGS2, SMCHD1, ADAMTS4, GABARAPL2, MBD4, DNTTIP2, MID1IP1, BCAR3, RGL2, MLLT1, N4BP2, ARRDC4, CD44, ICOSLG, ELK4, ARF6, SLC41A1, COPB1, SCAF8, ITPRIP, ZFHX3, KIF5B, CTBP2, ADNP, ECPAS, WDR35, POMP, AMY1A, CHML, ZMIZ1, REL, PIK3R1, LMAN1, CDC14B, TASL, DOCK10, FRS2, PDE12, HMGCR, TMEM14A, ZDHHC3, DACT1, HIF1A, PEX5, SETX, IRF2BP2, MTMR12, ZBTB26, TACC1, LYZ, MCC, CHRAC1, SAMD9, SENP1, GTPBP4, CD80, FDX2, PPIL4, EAF1, DOCK7, SLC30A6, RNF141, MTMR1, CASS4, ICE1, DYRK2, MTMR10, TAPT1, PTGER4, IRS2, SLC71A1, DVL3, LRRC8C, EIF4A3, ATL2, ZBTB2, NAA35, CLCN5, CNNM4, USP9X, RAPGEF6, BTBD7, XRN2, ATP5F1E, ABCE1, TP53INP2, SLC35D1, UBE2J1, ZMYM5, TGFBRAP1, H2AZ2, DIPK1A, PMS2, DDX21, AQR, RYK, USPL1, HSD17B12, CSNK1G1, RAB39A, GTF2A2, PAFAH1B1, PTPN13, BPNT2, LRIG1, P2RY12, PDS5A, ANP32A, PATL1, NRBF2, MMP20, GLS, EIF1B, TMF1, MSH2, FAF1, OSBPL6, CRY1, PAPOLA, COX7B, DUSP14, STX3, TTPAL, TXNDC17, MSN, DUSP11, PTPRM, SERTAD1, HINT3, KLHL8, PABPC3, ILF2, SBDS, VEZF1, MYCBP2, PHF2, HSPA8, FOSB, RNF115, DDX3X, EPSTI1, PPARG, ZBTB4, TMEM87B, ANTXR1, BAG3, TAF2, TMEM131, WDR44, NUP50, SGPP1, CECR2, UBE2E3, APAF1, RNF122, PITPNB, TAB2, ODC1, MED26, BRAF, TNKS2, AKIRIN1, NOP14, SAV1, MRO, EPC1, PURB, CEP68, NME3, B3GNT6, BTG4, RHOB, TDRKH, ATP1B3, TATDN2, IGSF10, ANKH, PSMD7, KDM6B, GABPB2, FCAR, ISG20L2, PHLPP1, MYL12A, TFE3, RBMXL1, PRKCI, HSDL2, GCNA, CHIC1, EBLN2, SALL1, DLEU7, SKI, DEPDC7, GAN, RBM27, BTBD2, CTSZ, CUL4B, KLHL15, PLEK, PITHD1, PDCD2, NFYA, ARHGEF12, PHF14, SLC44A1, KPNA4, NAV2, SIRT5, LACC1, ZMYM6, NOL7, MXRA7, ST3GAL5, PABPC4, GLUD2, IFNE, ZRANB2, ZNF217, LRCH1, OTULIN, BAG5, HSP90AA1, ACOT13, CNOT6, SCIMP, MIER3, CAMSAP1, MAP2K1, JAG1, IPO7, MIDN, EIF4A2, HIVEP2, ESYT3, BMPR2, BCL2, PNP, RAB9A, IKZF1, PPM1B, POLR2C, TFRC, NDUFB9, TIPARP, PHACTR1, KIF16B, SRGN, MTMR2, ECD, KAT6A, AGL, SLIT2, FAM53C, NTRK2, SLC4A5, SGTB, TAF9B, TAF1, THAP12, CRNKL1, PANX1, PRKCH, PTPN11, MXRA8, MYO5A, RAD23B, NUDT6, PDE7A, TAL1, MYNN, HAUS6, PRKAB2, MRPS17, SPTY2D1, CDK13, PAK1IP1, CCL1, ARFGAP3, RNF11, POGLUT3, ZCCHC2, EIF2AK4, PRELID3B, COQ10B, LIN7C, APBA1, ZNF649, APLP2, ADAM17, NET1, NKX3-1, PAQR5, BIRC3, ZFX, ZBTB6, SNIP1, EP400, NFKBIZ, ZNF92, USP13, ZNF432, SNN, SLC25A16, FBXO33, PPP4R3A, ATP2A2, ARPP19, MPHOSPH10, RFC3, JARID2, YPEL5, LDLR, STRN, MIMS1, REEP3, TLR3, DCTN6, SWT1, ZEB1, GSR, ZDBF2, EPB41, LYRM9, CPSF3, PJA2, AP2B1, AEBP2, TLR6, EXT1, RPSA2, KIFAP3, DDX60, CABYR, CYP4V2, ARHGAP32, MED13L, TXNDC11, YY1AP1, CEBPZ
